Paper: PMC8261504 (part 79 of 183)
Source: Rummagene, which extracts columns of genes from supplementary tables. Genes are given as human symbols even where the study used another organism, and not in the table's order.

Column: ADVS-8-2101458-s013.xlsx-S_Table_8_3_GSE21032-Unnamed_357
Caption: Supporting Table 8.3  Click here for additional data file
Genes (160): ABL2, ACAT1, ADAM10, AKR1C1, ALDH7A1, ANKRD50, ANO1, AP5Z1, ARLN, ARRB1, ASB8, ATP6V1D, BAHCC1, BLK, BTG1, CADM4, CAST, CD14, CD74, CDH1, CDK5RAP3, CDKN2C, CENPC, CEP20, CILK1, CLTB, CNGB1, COBL, COL9A3, CPPED1, CSNK1A1, CTLA4, CTNNAL1, CYB5A, CYBB, DCP1A, DIDO1, DIP2A, DUSP9, EEF1A1, EIF4G1, EML3, EPDR1, EPGN, FABP3, FAF2, FBN1, FERMT2, FGF9, FOXF2, GAS2L3, GDF11, GDNF, GPI, GPSM2, GPX3, GSTM1, H2AZ1, H2BC14, IFFO2, IFI16, IFI44, IRS1, ISG15, KCNA1, KCNC4, KLF9, LGR5, LTN1, LUM, LXN, LYPD3, MAP2K1, MAPK13, MAPRE2, MED24, MIPEP, MORC2, MRPL17, MRPS28, MSMO1, MXD1, NBEA, NFYC, NID2, NR4A2, NREP, NRP1, NSDHL, NTRK1, NUTF2, P2RX7, PAEP, PAIP2B, PARP2, PBX3, PCNA, PCSK6, PDCD6, PEX11G, PMP22, POSTN, PRC1, PRRG4, PSD4, PSMD7, QSER1, RALB, REL, RFFL, RICTOR, RNF123, RPL7, RRAS2, RSPH4A, SAPCD2, SCD, SCFD1, SEMA3B, SETMAR, SGCB, SH3BP4, SH3BP5, SIRT1, SKA3, SLC10A2, SLC2A3, SLC30A2, SLC6A2, SMAP2, SNRPD3, SOX14, SOX30, SPEN, SSR1, STAT3, SZRD1, TAF1D, TAOK1, TBC1D4, TBXAS1, TCP11L2, TF, TGFA, TMC4, TPRG1L, TREM1, TRIM45, TRIOBP, TSPAN6, TXN, UBQLN1, UBQLN2, VMA12, WDR1, WIZ, WNT1, ZDHHC5, ZNF292, ZNF804A

Column: ADVS-8-2101458-s013.xlsx-S_Table_8_3_GSE21032-Unnamed_358
Caption: Supporting Table 8.3  Click here for additional data file
Genes (149): ACTR3, AGXT, ANKRD6, ANTXR1, ARCN1, ASB17, ASPH, ATP2A2, ATP5PB, ATP5PF, BACH1, BASP1, BCLAF1, BET1, BUB1B, C5AR1, CCND1, CD34, CES1, CFAP276, CHKB, CKLF, CLTC, CRIP1, CSTF2T, CTAG2, CXCL9, CXXC4, DDAH1, DENND6A, DIPK2B, DNAJB9, EIF2AK3, EIF3E, EREG, EXO5, EXT2, FBXO6, FEZ2, FTCD, GALNT6, GINS2, GM2A, GOLGA5, GPX4, H2AC25, HACL2, HDAC3, HLA-B, HTATIP2, ID4, IL1A, IL4R, INS-IGF2, IPO5, IRF6, IRX1, KANK1, KCNK5, KIF13A, L2HGDH, LGALS2, LILRA1, LPL, LSM1, MAGOH, MED12, MGRN1, MIF4GD, MLLT10, MMP9, MRPL41, MRPS10, NCOA1, NDST1, NIBAN1, NOCT, NR4A1, NSUN7, OGDH, OR7A17, OSBPL3, PADI3, PARP14, PCSK2, PDS5B, PHIP, PLAT, PMM2, POLD1, PPIL4, PPP1R2C, PRC1, PRPF40A, QSOX1, RAB11FIP3, RAB21, RAB24, RAB27B, RASSF2, RBBP9, RFC4, RPA3, RPF1, RPL37, SASH1, SATB2, SCARB1, SCCPDH, SCMH1, SERF1A, SERPINA1, SH3BP5, SHC1, SHMT2, SLC25A1, SLC25A13, SLC30A3, SPG7, SPIN4, SPRY2, SRD5A1, SRGN, ST7L, SYF2, SYNE3, TBC1D24, TCERG1, TCF3, TFEC, THSD4, TK1, TMED5, TNF, TNFRSF4, TOR4A, TRIM58, TSC22D1, UBAP2, UBE2O, UBE4B, VPS13B, WASF2, WNT2, WWC1, YTHDF2, ZFC3H1, ZFPM1, ZNRF4

Column: ADVS-8-2101458-s013.xlsx-S_Table_8_3_GSE21032-Unnamed_359
Caption: Supporting Table 8.3  Click here for additional data file
Genes (155): ABHD2, ACTA2, AHCTF1, AKNA, ALDH2, ALOX12B, ARAP1, AREG, ARMCX1, ART1, ASB7, ATAD2B, ATP6V0E1, AVPR1B, BAZ2B, BICD2, BMP7, C18orf54, CACNA1A, CASP9, CCDC40, CCDC91, CCT2, CCT4, CDK11A, CDK5R1, CEP57, CH25H, CLDN10, CLDND1, CNTNAP1, COMMD3, CORO7, CPXM1, CSTPP1, CTSC, CXCL3, CYP4F22, DAG1, DHX9, DIAPH1, DIMT1, DMAC2L, DMPK, DMXL2, DNMT1, EBF1, EDARADD, EIF4EBP1, ELF3, ERG, ERO1A, FGF13, FH, FILIP1L, FOXF1, G3BP1, GAMT, GDF10, GDPD2, GKAP1, GPR83, GSKIP, GSTM3, GUCA2B, HCFC1, HIRA, HMGN4, HPD, HYOU1, ICA1, IDH2, IER2, IFRD1, ING2, IYD, JUND, KIF22, KRAS, L1TD1, LIN28A, LMO3, LYPLA1, MAL2, MB, MBP, MCUB, MRAP2, MRPL20, MRPL23, MRPL51, MYO1D, MYO5B, NCOA1, NELFA, NOPCHAP1, NR1I3, NUP37, NUP62, OR13G1, P2RY12, PACSIN3, PAK1IP1, PDHA1, PDHB, PDLIM5, PLAAT2, POLD3, POMGNT2, PPP1R11, PTPRC, PVR, PWP2, RETREG3, RFC2, RNASE3, RPA2, RPL19, RPLP2, RRM2, S100A7, SCGB2A2, SDC4, SEC13, SERTAD1, SH2B2, SIN3A, SLC34A1, SLC35A3, SLCO1A2, SMIM8, SOX9, SRPX2, ST6GAL1, STK38L, STUB1, SUCNR1, SUSD1, TACSTD2, TBC1D24, TFDP1, TGFBR2, THSD7A, TIRAP, TNK1, TRIB1, TXN2, UBA1, UCHL3, ULBP2, WDR72, WNT3, ZC3H11A, ZC3H12A, ZNF830

Column: ADVS-8-2101458-s013.xlsx-S_Table_8_3_GSE21032-Unnamed_360
Caption: Supporting Table 8.3  Click here for additional data file
Genes (152): ABHD12, AGA, ARID5B, ATXN2, BCL2L1, BIRC5, BLK, BRD2, BRMS1, BTBD3, C1QL1, CACNA1I, CAP2, CCDC107, CDKN3, CENPH, CEP68, CNOT9, COMP, CTSK, DCBLD1, DHRS3, DIMT1, DLEU7, DLX4, DRAM1, DYNLL1, DYNLT3, E2F7, EDAR, EGF, EGLN3, EIF3I, ELMOD1, ENC1, ENDOG, EPS8L1, ERO1B, ESRP1, FADS1, FBXL7, FERMT3, FGFR4, FOXP2, GAN, GOPC, GPR107, GSDME, GTF3C1, GTPBP4, GUCA1A, H2BC9, HELQ, HMGN5, HNRNPU, HOXA13, ICAM2, IFITM1, IGFBP2, IL10RB, ING3, IP6K2, ITPR1, KBTBD11, KCTD10, KIAA1671, KLC2, LEFTY2, LFNG, LPIN2, MAGEA8, MAGT1, MAP3K7, MATK, MATN4, MBTPS2, MGMT, MINDY3, MMAB, MMP9, MON2, MPC2, MPZL1, MRPL33, MT1M, MTMR10, MUC16, NDC1, NETO2, NINJ1, NKAIN1, NOLC1, NPPC, NR1D2, NRBF2, NUDT3, OASL, OR2Y1, PALM3, PARM1, PDHB, PGRMC1, PLA2G2D, PPAT, PRDX1, PRR13, PTP4A2, PWP2, RAD51, RC3H2, RNF19A, RPS24, RSL1D1, SAC3D1, SAMD4A, SCARF1, SDHAF4, SGCE, SGCG, SGSM3, SH3BGRL2, SH3GLB2, SHISA9, SIRPA, SLC25A20, SLC39A7, SMARCD3, SNAI1, SNX9, SOD2, SP100, SPATS2, SRGAP1, SSBP2, ST6GAL1, SUPT16H, TCIM, TIMP4, TJP3, TNFAIP2, TNK1, TRAPPC11, TRIM36, TRIM38, TUBB, UBE2G1, UST, WNT5A, XPNPEP3, XRCC3, ZDHHC21, ZEB2

Column: ADVS-8-2101458-s013.xlsx-S_Table_8_3_GSE21032-Unnamed_361
Caption: Supporting Table 8.3  Click here for additional data file
Genes (152): AAMDC, ABCC11, ABTB3, ACOD1, ACTMAP, ALDH1A1, ARGLU1, ARHGEF16, ARHGEF5, ATP5MC1, ATP8B4, AURKAIP1, BAMBI, BCL2A1, BMP2K, BNC1, BOC, BRCA2, C1S, CACNA1H, CACNG4, CAMK2B, CCNB1, CD302, CDCA3, CDT1, CEP128, CHGA, CMTM7, CNTN4, COL6A3, COPS6, CPEB2, CPT2, CRISPLD2, CRTAP, CTCF, CXCL1, CXCL5, CYP27B1, DBI, DENND11, DMD, DPH5, DPYSL3, E2F8, ELOB, EMP1, ERBB2, FAM184A, FASTKD2, FLNA, FOS, G3BP2, GALNT2, GNAZ, GPAM, HADH, HEBP2, HES1, ID2, IFI27, IFT38, IGF2, IMPACT, IRF9, JUN, KLF7, KRT4, LDLR, LGR4, LRRFIP2, LYST, MME, MMUT, MRPL44, NAT1, NECTIN1, NFATC3, NFIB, NID1, NLGN4X, NME7, NOL4L, NOX3, NPEPL1, NRM, OR6S1, PCDHB16, PDGFB, PHLDA1, PLPPR2, PPP1CB, PPP2R5E, PPP3CC, PRDX2, PRDX3, PRICKLE2, PROM2, PRR11, PTK7, PTP4A1, RAB28, RAB4B, RAG2, REG1B, RELB, RIN2, RMDN3, RNF11, RPL29, RSPH14, SELL, SERINC1, SESN3, SH3GL1, SHROOM3, SHROOM4, SIL1, SLC16A6, SLC22A4, SLC35D2, SLC3A2, SLPI, SMPD1, SNAP23, SNTB1, SNX4, SPAG8, SPON1, SUMF2, SUPT20H, TACSTD2, TBC1D10C, TBX3, TMEM14A, TMEM160, TMEM219, TMEM43, TMEM51, TP53INP2, TSPAN3, TUBA4A, TUBB, UBE2L3, UBN1, UBXN2A, UCP2, UFD1, UQCRC1, WNT6, ZNF789

Column: ADVS-8-2101458-s013.xlsx-S_Table_8_3_GSE21032-Unnamed_362
Caption: Supporting Table 8.3  Click here for additional data file
Genes (145): ABCA9, ACADVL, ACOX1, ADAMTS19, AMFR, ANP32B, B3GNT5, B4GALNT3, BBX, BCL2A1, BICRAL, BLMH, BMP2K, C21orf58, CACNA1G, CALD1, CAMK2N1, CCL5, CDK9, CER1, CES1, CHPF2, CLIC3, CLIC5, COA8, COG7, CORO1C, COX7A1, CPS1, CRIM1, CTSD, CYBRD1, DCP2, DENND1A, DENND2D, DHRS13, DLD, DNAH5, DNAL1, DPP4, DPP6, DSG2, EBP, EIF2AK3, ESCO2, EVI2A, EVL, FKBP4, FLNC, GABRA1, GABRE, GALNT6, GAMT, GATA3, GBE1, GBP5, GFRA1, GINS4, GMCL1, GRAMD2B, HLA-G, HMGCS1, HOXC6, HSP90B1, HSPA1A, IGFALS, ILRUN, ING3, IRAK3, KCNK10, KLK6, KMT2C, KYNU, LAMB3, LPAR1, LSR, LY6E, MAP7, MBNL1, MTMR12, MYCBP2, MYL4, NCAPG, NCOA4, OGFOD2, OPRL1, OR9A2, PBK, PCNA, PGBD5, PGRMC2, PHPT1, PIP4K2C, PKIB, PLEKHG5, PPP4R1, PROCR, PTEN, PTPN21, PTPN6, RAB8B, RAD51, RAMP1, RANBP6, RBBP6, RBP4, RDX, RFC3, RNASEH2A, RSPO1, S100A11, S1PR3, SIX4, SLC11A2, SLC18A1, SLC20A1, SLC39A8, SLC9A1, SLIT2, SMAP1, SMPD2, SPON1, SRPK1, SSH1, STIL, SZRD1, TAPBP, TAX1BP1, TGOLN2, TMEM140, TMEM59, TMPRSS12, TSC22D3, TSG101, UGGT1, UTP4, WNT7A, XDH, XPO1, ZEB1, ZIC5, ZNF273, ZNF280A, ZNF34, ZNF704

Column: ADVS-8-2101458-s013.xlsx-S_Table_8_3_GSE21032-Unnamed_363
Caption: Supporting Table 8.3  Click here for additional data file
Genes (149): ABT1, ADAMTS5, ADRB2, AKAP13, AKR7A2, ANKRD23, ARHGAP15, ARHGDIA, ATP5PB, ATP9A, BARX1, BCAM, BICDL1, BMP4, CACNB3, CCNC, CCR7, CENPQ, CFAP57, CHKA, CHN2, CHST11, CKS1B, COCH, COX10, CRYGD, CTH, CTSC, DBF4, DGUOK, DHX29, DLG4, DSG2, EIF1AX, ERBB3, FAM234B, FASTKD4, FBXW4, FCGR3A, FOS, FRMD7, FZD2, GEMIN2, GGT7, H2BC17, HEBP1, HERC3, HEXA, HLA-B, HMGN3, HNMT, HNRNPC, HNRNPL, IGSF1, IL17RA, KANK1, KDM6B, KPNA4, LATS2, LBP, LMTK1, LRIG1, LYAR, MAP1A, MASP2, MECP2, MED11, MFGE8, MRPL35, MRPS34, MTUS1, NDUFV2, NFE2L2, NPC1, NUP85, NUSAP1, OGDHL, OR2B6, OTOP2, PAM, PAX9, PBX2, PEX6, PGR, PHYHD1, PIGW, PIM1, PJA1, PLAAT1, PLAT, PLBD2, PLEK, POU2AF1, PPP2R3A, PRKCD, PSD3, PSMA2, PSRC1, RAB11FIP2, RAB1B, RARS1, RETREG3, RNF135, RPL35, RTN4R, RUBCN, S100A1, SERGEF, SESN1, SFMBT1, SIGLEC5, SIK1, SIPA1L1, SIRT7, SLAIN1, SLC10A1, SMAD4, SNRPB, SP3, SPINT1, SQLE, SSBP2, SSTR2, STS, STYX, TADA2B, TARS3, TCF4, TFDP2, THOC2, TLN2, TLR2, TLR7, TMOD3, TMTC2, TPGS2, TPT1, TRIP4, TSNAX, TSPAN2, TTR, TYK2, UCHL1, VDR, VN1R4, WDR26, WDR74, WIPF2, WNT7B

Column: ADVS-8-2101458-s013.xlsx-S_Table_8_3_GSE21032-Unnamed_364
Caption: Supporting Table 8.3  Click here for additional data file
Genes (144): ABHD6, ACER3, ACOT9, ADAMTS4, AGTR2, ALAS1, ALDH1B1, ANKRD24, ANXA2, ANXA6, APMAP, BCL2L12, BCLAF3, BZW1, CASZ1, CBX5, CCDC40, CCKBR, CCN1, CD74, CDCA7, CDK16, CDKN1B, CLDND1, COPZ2, CRYBG3, CXADR, CXCL2, DAGLB, DDR2, DECR1, DNAI4, DUSP10, DUSP5, DYRK4, DZIP1, EDEM1, EIF5, EMP1, ENTPD5, EPM2AIP1, FAAP20, FBP1, FOXH1, FXYD6, GBA1, GDI2, GEMIN5, GFPT1, GLO1, GLRA3, GNL2, GPR153, GPR27, H1-5, H2BC21, H3C13, H4C3, HRH1, HS3ST2, HSD17B10, HSD17B8, IFITM10, IFITM3, IFNA21, IGDCC3, IL23A, IL2RB, IST1, ITGA3, ITSN2, KANSL2, KCTD14, KCTD2, KDM3A, LAMTOR1, LDHC, LUC7L3, MAPK8IP2, MATN1, MLST8, MNX1, MPPE1, MR1, MRPL57, MRPS18B, MTUS1, MUTYH, N4BP2L1, NBN, NFKB2, NFKBID, NR2C1, OAF, OR2F1, PDLIM5, PER2, PIK3R3, PLA2R1, PLXNA4, PRMT1, PRTFDC1, PSAP, PTGS2, PTPRB, RAB6A, RAB6B, RABGAP1, RBL2, RBM4, RECK, RER1, RHOH, RHPN1, RITA1, RMI1, RPL22L1, SEC63, SEL1L3, SERPINB1, SHISA2, SLC14A1, SLC25A14, SNRPB, SPEF1, SRD5A1, STK4, SUGP2, TM9SF1, TMEM9B, TNFSF8, TPP1, TRIM2, TSPAN2, TYR, UBE2A, VRK1, WARS1, WDR43, WNT8B, XPR1, ZC3H7A, ZNF24, ZNF534

Column: ADVS-8-2101458-s013.xlsx-S_Table_8_3_GSE21032-Unnamed_365
Caption: Supporting Table 8.3  Click here for additional data file
Genes (142): ADGRE2, ADGRG6, ANKRD6, APOLD1, ARRDC4, ATP5IF1, B3GAT1, BCAS4, BCL2L15, BRD3OS, BRIP1, C19orf44, C1QTNF3, C1QTNF4, C6orf120, CACNA1A, CACYBP, CAMK2G, CAPZA2, CCK, CCND3, CD37, CD99, CDKN1A, CHCHD4, CHMP7, CHURC1, CMBL, CNN3, COQ8A, CTC1, CTSB, CTXN1, DCAF15, DCP1B, DCTN2, DNAJA4, DNM2, DPF3, ELOA2, ENDOD1, EPAS1, ERRFI1, FAM168B, GBP5, GGH, GINS1, GJB3, GPX4, GRHL2, GSR, HEXA, HTT, IDS, IGFBP4, ILRUN, INPP5F, KDM3A, KLF2, KLK4, KLKB1, LAMP1, LPAR1, LSM5, MCM7, MFN2, MLPH, MMP16, MYL6B, NAB2, NAT10, NDOR1, NDUFS8, NFYC, NLRP14, NOCT, NOX4, NPAT, NUDT5, NUF2, NUP54, OAZ1, OR4M1, PAX8, PCDH1, PCMT1, PEBP1, PFKFB3, PFN1, PITPNM2, PLXNB2, PPP1CC, PRAG1, PTK2B, PUS7, RAD51AP1, RAPH1, RARRES1, RASEF, RBBP6, RCN1, REEP2, RIBC2, RIMS1, RNF25, RRAGC, RRAGD, SAGE1, SART3, SCML4, SDHC, SFPQ, SFRP2, SLC14A2, SLC1A3, SLC25A5, SLC29A1, SLC8B1, SLC9A1, SMG1, SOS1, SRD5A2, SSX5, TAS2R1, TCF19, TFRC, THBD, TIRAP, TJP3, TM9SF2, TMEM141, TMEM242, TOMM20, TOMM40L, TPI1, TPR, TRAM2, TRIM11, WNT10B, WNT5B, ZNF296, ZSWIM8

Column: ADVS-8-2101458-s013.xlsx-S_Table_8_3_GSE21032-Unnamed_366
Caption: Supporting Table 8.3  Click here for additional data file
Genes (144): ADIPOR1, AKR1D1, ANXA6, APIP, ASPH, ATP8B3, BAX, BEX2, BID, BOC, C18orf32, C1orf216, CAMK2D, CASP4, CCNA2, CCNB2, CCRL2, CDC40, CDH19, CDK18, CENPK, CENPM, CENPN, CFAP91, CGNL1, CHRD, CIP2A, CLIP3, COCH, COLEC11, COX7A1, COX7B, CRABP2, CRIP1, CTBP1, CTSD, CTTNBP2, CUL2, CXADR, CYP4B1, DAZAP1, DCAF8, DMRTA1, DNAJA1, DNTTIP1, DPH5, DUT, F10, F2R, FHL1, FPR2, FXN, FZD1, GLRX, GOLT1A, GOT1, H4C1, HNRNPD, HSD17B8, IFIT2, INSL6, INTS3, IRAK2, ITPR1, KDM3B, KHNYN, KNL1, KPNA3, LARGE1, LASP1, LRCH3, LRIG1, LZTFL1, MFAP5, MLLT11, MNS1, MPZL1, MRTFA, MTERF4, MYBL2, MYH14, NGRN, NPHP3, NPTN, NUP214, OR12D2, ORMDL3, PCDH7, PDIA3, PDZD2, PGAM5, PGCKA1, PIAS2, PLA2G7, PLAGL1, PLAT, PLIN2, PLVAP, PPA2, PRAF2, PSMA6, RAB20, RBMS1, ROCK2, ROR2, RPS11, RWDD1, SCNN1A, SDHAF3, SDR9C7, SELENBP1, SEPSECS, SIGLEC10, SIK1, SLC12A2, SLC17A6, SLC1A2, SLC39A6, SLC5A5, SLC8A2, SNRNP48, SNRPG, SNX7, SPAST, SRC, SRGAP2, TBC1D31, TBC1D9B, TCF3, THBS2, TMC1, TMEM107, TMEM177, UBE2L6, UCHL5, UQCR11, USP16, USP38, VPS35, WASL, WNK4, WNT11, ZFP64, ZGRF1

Column: ADVS-8-2101458-s013.xlsx-S_Table_8_3_GSE21032-Unnamed_367
Caption: Supporting Table 8.3  Click here for additional data file
Genes (142): A2M, ABCB9, ALAS1, ALG13, ANKHD1, ANXA4, ARPP19, BAZ2B, BCL3, BICC1, BTG3, C7orf57, CCNF, CD96, CEBPG, CEMIP, CETP, CHD5, CHMP4B, CLEC3B, COXFA4, CXCL2, CYBC1, CYP4F22, DAB2, DCPH1, DIPK2A, DRD4, DUSP1, EFTUD2, EIF4H, ELMO3, ERCC4, ERICH1, EVI2B, FAAP20, FAM162A, FHIP1A, FNDC3A, FOS, GAL, GSTCD, H2AZ1, H4C4, HPD, HPF1, IGFL2, INPP1, KCTD6, KIF22, KLF3, KLF5, KLHL26, KNTC1, L3MBTL2, LFNG, LMAN1, LRG1, LTF, MAL2, MAML2, MARVELD2, MAST4, MCM2, MCM8, METTL1, MMP9, MORC3, MSH3, MTF2, MYO1B, NCAPG2, NDUFA6, NDUFB5, NME1, NOLC1, OR2B11, PAPSS2, PCNA, PCYT2, PDE7A, PGAP2, PGLS, PNP, PPFIBP2, PPP1R35, PPP3R1, PRAME, PREX1, PSMG1, PTGER4, RAD23B, RBMX, RGS1, RNASEK, RPS6KA4, RSRC2, RUVBL1, SAG, SAMHD1, SBNO1, SCGB3A2, SCRIB, SDC2, SERPINE1, SH2D3A, SLC25A19, SLC30A2, SLC30A9, SLC38A10, SLC44A4, SLC8A1, SMAD3, SMOX, SP3, SPRR2A, SREBF1, SSUH2, STAG2, STEAP1, STMN2, TACSTD2, TAF7, TCEA3, TESK2, THAP4, TMEM127, TMEM181, TRMT1L, TST, TUBB, TUBB2A, UNC119, UNC13A, WIZ, WNT2B, WWOX, XPO5, ZNF219, ZNF646, ZNF93, ZNHIT1

Column: ADVS-8-2101458-s013.xlsx-S_Table_8_3_GSE21032-Unnamed_368
Caption: Supporting Table 8.3  Click here for additional data file
Genes (140): AAAS, ACADVL, AGMAT, AHSG, AK3, ALDH16A1, AP2A1, ASPH, BICDL1, C20orf144, CAMSAP1, CCR7, CD28, CGNL1, CNN2, CNTN4, COL13A1, COPS3, CRYAB, CSTF2T, CX3CR1, CYLD, DFFA, DNAJB6, EFTUD2, EGFR, FAM178B, FARP1, FASN, FAXDC2, FBN1, FBXW4, FLOT2, FLRT3, FZD5, GABRB1, GART, GEMIN6, H4C6, HDGF, HPRT1, HSP90AB1, HSPA13, HSPA4, HSPA8, ICAM5, IFNGR2, IGF2BP3, IL2RA, IL6R, IRF5, KIF13A, KLHL20, LHFPL2, LIPH, LRRC2, LYN, MBNL2, MCM2, MMP7, MPP7, MRPS12, MSH2, MTRR, NAV2, NCOA5, NEFH, NEK7, NELFE, NEXN, NKAIN4, NPDC1, NT5M, NUCB1, NUP37, NUSAP1, PAK2, PDGFRA, PIGW, PLEKHG4B, PRAM1, PRRX1, PSMC3IP, PTCD3, PTPN21, PTPRN2, RAB17, RAD23B, RBM8A, RERE, RGS5, RNF122, RPL36, SATB1, SH3GL2, SLAMF8, SLC16A1, SLC24A3, SLC35B1, SLC5A3, SLC8A3, SLFN13, SMIM20, SNRNP200, SNRPF, SNX24, SPAG4, SPI1, SPRR1B, SREBF2, SRP14, SRSF1, ST6GAL1, STAU2, STBD1, STRAP, STT3A, SUSD4, TCF7, TGIF2, TIFAB, TJP2, TMEM131L, TMEM161A, TMEM67, TNFRSF11B, TNPO3, TRAF3IP2, TRAPPC2L, TUFT1, TXNL4A, UNC5A, USP25, WNT9A, YPEL3, ZBTB18, ZBTB35, ZC3H15, ZC3H3, ZFP36

Column: ADVS-8-2101458-s013.xlsx-S_Table_8_3_GSE21032-Unnamed_369
Caption: Supporting Table 8.3  Click here for additional data file
Genes (147): ABCB4, ACAA2, ADA, ADGRL3, AMPD1, ANKRD28, APOC1, ARHGAP9, ARHGEF12, ARPC5L, ATF3, ATF4, B3GNT5, BABAM1, C1R, C9orf85, CAST, CDC27, CLDN10, CNTROB, CPS1, CYTH1, DCLRE1B, DEF6, DGAT2, DIDO1, DMXL1, DNAJB4, DSG2, DUSP12, DUSP14, DYNC2LI1, EGR2, ELOB, ENDOD1, EOLA1, ERO1A, FAM3C, FERRY3, FOSL2, GAB2, GAS6, GPC1, GPR68, H2AC8, H2AJ, H4C12, H4C14, HEXIM2, HIF1AN, HILPDA, HMGCS1, HMGN2, IFNGR2, IL1B, IL27, IQSEC1, IRAK1, IRAK2, IRF8, IRS1, KIF1B, KMT2C, KNG1, KNOP1, KRT8, LSP1, LST1, MAST4, MINPP1, MIS18BP1, MSH2, MTG2, MTRF1, MYOD1, NAA38, NCAPH, NTHL1, NTSR2, NUP93, OFD1, OR8B8, OSMR, OXCT1, PCMT1, PDSS2, PGM2, PHACTR3, PHKB, PIGA, PKHD1, PKP4, PLXNA2, PPFIA1, PROKR1, PSMA5, RAB11A, RAB37, RASA3, RIMBP3, RPA1, RPL10, RSRC2, RTF2, SAXO6, SDHD, SELENBP1, SEMA5A, SERPINE2, SH3TC1, SHC1, SIK3, SLC16A1, SLC2A10, SLC44A2, SLC51A, SPRYD3, SPX, ST3GAL1, STAR, STAT4, SYNGR1, TAGLN, TARS1, TBC1D9, TCF21, TFAP4, TG, TGM2, TLR2, TMEM150C, TMEM43, TMEM45B, TMEM70, TMEM86A, TTC1, TUBA1A, UBE2C, UHRF1, USP14, VWC2, WASF3, WFDC2, WNT9B, YY1, ZNF483, ZRANB2

Column: ADVS-8-2101458-s013.xlsx-S_Table_8_3_GSE21032-Unnamed_370
Caption: Supporting Table 8.3  Click here for additional data file
Genes (146): A1CF, ABITRAM, ACSL3, ADARB1, ADSL, AKAP8, ALG8, AMT, ANKLE2, ANXA5, AQP1, ARFIP2, ARHGAP6, ASIC1, ATP2C1, BACE2, BANF1, BDKRB1, BFSP2, BLM, BMERB1, BOC, BTF3, BTN1A1, C17orf58, C5orf24, CAMKK2, CD59, CDK2AP1, CEMIP2, CGA, CIDEC, CLPX, COL4A6, CORO1B, CSK, CX3CL1, CXCR4, DBNDD1, DBT, DCTD, ECHDC2, ELOVL4, ELP1, EPPK1, ERO1A, ETV5, EXOSC9, EZR, FAM114A1, FAM120B, FAM171B, FN3KRP, FOXP2, FRAS1, GADD45A, GNAZ, GPHN, GPR157, GPRC5B, H1-2, H4C11, HOXD13, HSD11B1, IFIT1, KATNB1, KBTBD2, LEF1, LGALS2, LITAF, LTA4H, MAGEA11, MAT1A, MED30, MFN2, MLLT10, MLX, MMP2, MYEF2, NECAB2, NRXN3, NSUN6, NUP160, OGG1, OR8G1, OTUD4, PACS1, PALLD, PARD3B, PIK3R1, PLAUR, PLEKHO1, PNO1, POLDIP3, POLH, PPL, PPP1R14D, PPP2R2A, PPWD1, PSMB2, PSMB5, PTPN12, PTTG1, RAB40AL, RAB8A, RBBP8, RHOQ, RIC1, RIOK1, RNASE3, S1PR2, SCAMP2, SCG5, SEC24B, SLC7A5, SMAD3, SNX18, SOD1, SP5, ST13, ST3GAL2, STAMBP, STC1, STX8, SULT2B1, SUMF1, TGFBR2, TIMELESS, TK1, TMEM158, TOMM34, TPX2, TRIM35, TSPAN12, TTK, TUBA1B, UBN2, UBTD2, UGCG, UPK2, VNN1, VRK3, WARS2, WNT5A, YBX2, ZNF22

Column: ADVS-8-2101458-s013.xlsx-S_Table_8_3_GSE21032-Unnamed_371
Caption: Supporting Table 8.3  Click here for additional data file
Genes (142): ABAT, ABCA12, ABCB10, ABHD13, ACTR6, ACY1, ARID5B, ARTN, ATP9B, BAALC, BLTP2, BMP2K, BRD2, BTN1A1, C1orf162, C9orf40, CBFA2T2, CD93, CEP120, CLIP1, CPSF6, CRYZL1, CS, CSRP1, CXCL1, CXCR2, DDX17, DECR2, DNAJC9, DOC2A, DPH3, DTWD1, ELF2, EPCAM, ERCC6L, ESD, FADS3, FCGR2C, FNBP1, FUT3, FZD5, G6PC2, GADD45G, GALNT10, GAS1, GMPR, GNAI1, GNPNAT1, GPBP1L1, GUCY1B1, GXYLT2, H4C3, HACD1, HDC, HIBCH, HM13, HMGCL, HNRNPM, HPCAL1, HTRA4, IDI1, IGFBP7, INSL3, IRS2, JAK3, KATNIP, KCNJ3, KSR1, L1TD1, LRIG1, LRP4, LTA4H, MAP1S, MCL1, MEIOB, MIB2, MPP3, MTMR4, MYO7A, NAA10, NDUFS7, NIPAL2, NKD2, NOL8, NUDCD1, OAS2, OAT, OR4D2, ORAI2, PALM, PAM, PAX6, PGAP4, PIGA, PIMREG, PKIA, PLA2G2A, PLEKHA1, PPP3CA, PTPN14, RAMP1, RHOF, RIF1, RNF122, RNF41, SAMD14, SARM1, SBNO2, SELP, SERPINE2, SINHCAF, SLC12A8, SLC25A4, SLC38A1, SLC7A2, SOS1, SP110, SPG21, SPSB2, SRI, STEAP1, STEAP2, SUCLA2, SULT2A1, SZRD1, TACO1, TMEM41A, TNFAIP3, TOR1AIP1, TRIB1, TRPC1, TWF2, TXNL4B, UCHL5, UCP2, WDR31, WDR7, WDR77, WNT9A, ZNF189, ZPLD1, ZYG11B

Column: ADVS-8-2101458-s013.xlsx-S_Table_8_3_GSE21032-Unnamed_372
Caption: Supporting Table 8.3  Click here for additional data file
Genes (144): ABCB9, ABCC2, ABHD17B, ABHD17C, ACE, ACKR3, ACVR1B, ADH4, ANAPC1, ARHGAP24, ARL4C, ATP6V1E1, B4GALT4, B4GALT5, BACE1, BASP1, BCL2, BCOR, BGN, BRD3, BZW2, C5orf22, CALCA, CALR, CD44, CD68, CDC50B, CDK13, CGRRF1, CHEK1, CHP2, CIPC, DCLK1, DENND5A, DHX9, DLG1, DMKN, DPF2, DRD5, DYRK4, ELOB, EPB41L3, ERAP2, ERCC6L, EVC2, FAF2, FAM3C, FAM78A, FECH, FEN1, FURIN, GALNT14, GDAP1, GGA2, GIMAP2, GNAI2, H3-3B, H4C8, HDAC1, HIPK2, HSD3B7, ING2, IRS1, ITGB1, ITPKA, JAK1, JAK3, KDM6A, KIF18B, LIAT1, LIMA1, LLPH, LRP6, LYPD2, LYSMD3, MBOAT2, MDM2, MDM4, MED21, MED22, MMP2, MRI1, NCAN, NCKAP1, NDUFS2, NDUFS6, NINJ1, NME1, NOP2, NOP53, NOTCH4, NR4A1, OR4Q3, P4HA2, PCNX1, PDHX, PDSS1, PEA15, PHYH, PLIN3, PPHLN1, PRPF31, PRR22, PTPRD, PTPRF, RABGGTB, RBM19, RBPMS, RNF122, RNF125, RPGRIP1, SAMD13, SART3, SEC23IP, SELENOW, SERINC3, SERINC5, SETD2, SHMT1, SLC14A2, SLC1A1, SLC25A21, SLK, SMC4, SOD3, SPARC, SPRY1, ST3GAL3, ST3GAL6, ST6GALNAC4, STARD4, STIL, STN1, SUV39H2, TAGLN2, TBXAS1, TERF1, TIMELESS, TOX4, TRIP13, VMA12, VPS37B, ZNF316, ZSWIM7

Column: ADVS-8-2101458-s013.xlsx-S_Table_8_3_GSE21032-Unnamed_373
Caption: Supporting Table 8.3  Click here for additional data file
Genes (143): ABCB8, ACSS1, ADAM17, ADAP2, ADGRD2, ADNP2, AFF3, AIMP1, APP, ATP6V0E1, BAMBI, BARD1, BHLHE40, BOC, CALCB, CBARP, CBLB, CCL16, CCNB2, CCND2, CEBPA, CEL, CENPU, CHRNA3, CLDN4, CLRN3, CLSTN1, CREBRF, DDX18, DENR, DNAAF6, DOK4, DYNLT3, ELK3, EMP2, FAH, FBXO21, FCGRT, FGB, FGF17, FOXC2, GFUS, GNB5, GTF3C2, H4C2, HAUS6, HECTD3, HFE, HLA-A, HMGCS1, HSD11B1, HUWE1, IDH2, IFI35, IL11, IRF2, ISG20, ITSN2, JUN, JUND, KMT5A, LETMD1, LIPE, LPXN, LYRM4, MDM4, METTL5, NAA38, NCOA7, NCOR1, NDUFA2, NDUFB1, NECTIN3, NONO, NR1D2, NSD2, NSL1, OR10A3, OXA1L, PABPC4, PAOX, PARP8, PDE1C, PIK3R3, PNISR, PNKP, POLR3H, PPIA, PRDX1, PROM1, PRPF19, PRPF3, PSG3, PTGFRN, R3HDM2, RAD51C, RADIL, RAMP1, RCBTB2, REV3L, RMND1, RNF212, RO60, RPS6KA5, S100P, SEC23IP, SEH1L, SGPP2, SLC29A2, SLC31A1, SLC39A8, SLC7A5, SLC9A6, SMAD6, SMURF2, SNCA, SPIB, SPN, SRA1, STAT1, SULF2, SV2C, TDO2, TEDC1, TENT5C, TMEM45A, TMEM8B, TMT1A, TNF, TNS1, TOM1L2, TRIM27, TRIM28, TTLL4, TULP2, UBAP2L, WASL, WDR75, WHRN, XDH, ZDHHC6, ZNF26, ZNF415

Column: ADVS-8-2101458-s013.xlsx-S_Table_8_3_GSE21032-Unnamed_374
Caption: Supporting Table 8.3  Click here for additional data file
Genes (143): A2M, ABRAXAS1, ACOX3, ACVR2A, ADORA2B, ADSS1, AKR1B1, ALDH1B1, ANKRD10, ANKRD33, AP1G1, AP1M2, ARF1, ATP2B1, ATP5F1A, ATP6AP2, B4GALT5, BIRC3, BNIP3L, C1orf210, CA13, CADM4, CALB1, CASP1, CCL13, CD63, CDK2AP1, CHST12, CIMIP2C, CMTM8, CNEP1R1, CNOT7, CRTAC1, CXCL2, CXCL8, DDI2, DDX54, DNALI1, DOC2B, DUSP18, DUSP8, ELAPOR1, EPHA1, ERGIC1, ERLIN2, EVI2A, FAIM2, FGFR3, FKBP4, FMOD, FSTL4, FZD3, GAS2L1, GOLGA4, H1-10, H4C5, HEBP2, HEPH, HEXD, HNRNPA2B1, IDI1, INPP5F, ITGAM, KCMF1, KCNK5, KIAA0513, KIF20B, KPNA2, LAMB2, LDB1, MAFB, MAZ, MFAP4, MINDY2, MINDY3, MRPL37, MYH9, MZF1, NDUFA10, NEB, NISCH, NSMCE4A, NUDT15, NUP93, NVL, ORC2, OSBPL2, OSGIN2, OTUD5, PABIR1, PLPP3, PML, PNP, PPIL2, PRKG1, RARRES1, RBFA, RFC3, RPAP1, RPL38, RPS27, RPSA, RRAS2, SACS, SCCPDH, SECTM1, SEL1L3, SELPLG, SERINC2, SERTAD1, SLC18A1, SLC35B4, SLC4A9, SLC7A1, SNRPA1, SNX16, SPART, SPTLC2, SRC, SV2A, SYNCRIP, SYT9, TBC1D9B, TBL1X, TCEAL1, TLE4, TMEM87B, TOGARAM2, TP53, TRAPPC2, TRMT10C, TRPC4AP, VAV3, VEGFC, VPS41, WAPL, XIAP, YARS2, YDJC, ZHX1, ZNF160, ZNF250, ZNF347

Column: ADVS-8-2101458-s013.xlsx-S_Table_8_3_GSE21032-Unnamed_375
Caption: Supporting Table 8.3  Click here for additional data file
Genes (142): ABCA1, ABHD13, ADM2, AHNAK2, AIP, AOC3, AP1B1, APOE, APPBP2, ARAP2, ARID3B, ARX, ASB1, ATF7IP2, ATP1B1, ATP5ME, ATP6V0A1, ATP6V1G1, BOLA1, CAPN6, CCNI, CDC42, CDK5, CEBPA, CELSR1, CHCHD2, CHD7, CLEC5A, COG7, COLEC12, CSNK1D, DBF4B, DNM1, EDN1, EGLN3, EMP1, ENKD1, FAH, FAT1, FBN2, FBXO22, FHIP1A, FHOD1, FLII, GINM1, GIP, GSTM2, GTPBP4, H4C13, HAPLN4, HDDC2, HNRNPLL, HNRNPU, HPN, HSPA13, IPO7, ISG20, KIF18A, KLC2, KLHL5, KYAT3, LAMC1, LEF1, LIX1L, LRRN1, LTBP4, MAFK, MANEAL, MCF2L, ME1, MEDAG, METTL9, MICOS10, MMP7, MOXD1, MPO, MPZ, MRPL42, MRPS14, MTHFD1, MUC4, NPAS1, NQO1, NRIP3, NT5DC2, NUDT22, OR1J4, ORC6, PAN2, PDGFRB, PKP4, PPP1R2, PRKAR1A, PRRC2A, RAD1, RCBTB2, RNF25, RNPS1, RPL12, RPL4, RPS6KA5, SCARB2, SEMA3B, SFI1, SHB, SLC1A2, SLC35A1, SLC39A9, SLC41A2, SLC44A1, SLC6A15, SNX8, SPOCK2, SSR4, ST3GAL5, STAT4, STIM1, STRN3, SUCLA2, SUN2, SUPT6H, SYCP2, SYT16, TACC1, TADA3, TBC1D23, TBC1D8B, TEAD1, TJP2, TMEM62, TRIM24, TRIM47, TRIOBP, UBE3B, UGCG, VCAN, VRTN, WSCD1, WT1, ZCCHC24, ZDHHC14, ZDHHC17

Column: ADVS-8-2101458-s013.xlsx-S_Table_8_3_GSE21032-Unnamed_376
Caption: Supporting Table 8.3  Click here for additional data file
Genes (138): ABLIM1, ACY1, ADD3, ADGRA3, AGAP1, AKAP12, AKAP7, AMY2B, ANXA4, ARF4, ATP5MF, B4GALT7, BCL3, BCL9, CARHSP1, CCDC71L, CDH4, CEBPE, CEP290, CES1, CHPF2, CLCF1, CLIP3, CLTA, CMTR2, CNTRL, CUL4A, DGAT1, DGCR6, DPEP3, DRAM2, EIF2S1, EPHA4, EVA1B, FXR1, GLOD4, GNA11, GNAS, GPC6, GPR107, GSN, H1-2, H4C14, HK2, HSD17B14, IDI1, KCNJ2, KDELR3, KIF1B, KIF3B, KLF9, LDHB, LONRF2, LRTM2, LTBP2, LXN, LYN, MAF, MAN2A1, MANF, MAPK1IP1L, MED1, MED14, MON1B, MR1, MTBP, MX2, MYCN, MYH10, NDC1, NDUFAB1, NDUFV1, NME7, OST4, OVOL1, PACSIN2, PALD1, PAPOLA, PCCA, PDCD11, PHLDB2, PIP5K1A, PLAC8, PLEKHB1, PMS1, POLG, PPAT, PRKG2, PSMD11, PTCH2, R3HDM1, RAPGEF5, RARRES2, RGS10, RPS4X, RRP1B, RUNX1T1, SAA4, SAR1A, SDC1, SFMBT1, SFXN1, SLAIN2, SLC39A14, SLC6A8, SLC9A7, SNX14, SPAG4, STC2, STX4, SUGP2, SYNGR3, TBX21, TEAD4, TECRL, TGFBR1, TK1, TMEM185B, TMEM33, TMEM47, TMSB10, TNFSF10, TNFSF9, TUBB4B, UBE2G1, UBE2H, UCP2, UHRF1, UPP1, VAMP2, VARS1, VPS13D, WDHD1, WNT10A, WWC2, ZNF235, ZNF362, ZNF644

Column: ADVS-8-2101458-s013.xlsx-S_Table_8_3_GSE21032-Unnamed_377
Caption: Supporting Table 8.3  Click here for additional data file
Genes (140): ABCG1, ACVR2B, ADAMTSL2, AFF1, ANK1, ARID1A, ARNT, ARPC1A, ATP7B, BCKDK, BRMS1, C8orf48, CAMK2D, CCND2, CCRL2, CEACAM1, CHD7, CLK2, CNNM4, COL4A3, CORO2A, CPNE3, CRAMP1, CRTC3, CSTA, CTSC, CUBN, CUL7, DCK, DHCR7, DISC1, DMRT1, DPYSL2, DSE, EMC2, ENAH, EPCAM, ERN1, EXD3, EXT1, FASN, FASTKD1, FBP1, FBXO9, FDX1, FKBP3, FNBP1L, GNAI2, HELLS, HKDC1, HLA-DPA1, HMBS, HOXD8, HPN, IGSF3, INTS8, ISG20, ITM2A, KBTBD8, KLHL5, LDLRAP1, MAD1L1, MB21D2, MBOAT2, MELK, MRPL20, NCK1, NEXN, NHSL1, NIF3L1, NIPAL4, NOP53, NUP58, OAT, OBSCN, OGG1, OR6A2, OSBPL9, P2RX5, PARL, PCDHGB1, PDCD5, PDK3, PDLIM5, PFDN5, PGRMC2, PHB2, PHF14, PI4K2B, PIK3IP1, PKM, PMEPA1, POGZ, PSMF1, PTMS, PTPRE, RAE1, RARG, RBCK1, RFTN1, RFTN2, RPL36AL, S100A6, SAR1A, SCNN1A, SCRT1, SEH1L, SGK3, SIPA1, SLC16A10, SLC35A2, SLC38A7, SOX2, STXBP3, SUSD3, SUV39H1, SV2B, SYT10, TAS1R2, TCF4, TEAD3, TEC, TES, THAP10, TIMM8A, TMEM106B, TMEM131, TNFAIP6, TPTE, TYMS, UBXN4, UFC1, USP16, VPS45, WDR6, XPO5, ZBTB10, ZHX2, ZNF571, ZNF664

Column: ADVS-8-2101458-s013.xlsx-S_Table_8_3_GSE21032-Unnamed_378
Caption: Supporting Table 8.3  Click here for additional data file
Genes (136): ABCA5, ACAT1, ACAT2, ADORA2A, AJUBA, ALPG, ANXA1, ARHGAP17, ATRIP, BSG, C14orf93, C3, CASP7, CD24, CDCA2, CDK12, CDKN1A, CEACAM6, CLIP1, COX6C, CRELD2, CRYZ, CXCL10, CXCL3, CYP17A1, DGLUCY, DLEC1, DMC1, DNAAF9, DRG1, DSCC1, DUSP4, E2F7, ECRG4, EFNA1, ELP1, EMG1, EPS15, FASTKD4, FGL2, FUCA1, FUT6, G6PC3, GAA, GANAB, GASK1B, GLP1R, GMFB, GMPS, GSR, HEBP2, HNMT, HOMER3, HPS1, HSD11B2, IFITM10, INPP5A, ISCA1, ITGA3, KCND3, KIF2A, KIF2C, KIT, KLF4, KPNA2, LCP1, LIPA, LITAF, LMCD1, MAP3K5, MRPL34, MRPL9, MTARC1, MTX2, MYO1B, NCOR2, NDUFS4, NEU1, NPY1R, NRIP1, NUP133, ODF2, OPRPN, OR2M4, ORC2, PCCB, PDE4DIP, PI4KB, PKNOX1, PLAC8, PLN, PPP2R5B, PPP4R1, PRR15L, RBBP4, RCN1, RCOR1, RND3, RNF139, RNF144B, RNF217, RPL31, RPL36AL, RPS7, RRP15, RSPH1, RUFY3, SAA4, SACK1B, SCAMP2, SEMA3F, SH3RF1, SLC25A11, SLC25A32, SLC67A1, SLC7A3, SRD5A3, SSR2, STAT6, STRN, STX8, STXBP3, SYNJ2, TAFA4, TAOK3, TAS1R1, THBS1, TM7SF2, TRIM13, UBE2G2, WASF1, YES1, ZNF367, ZNF593, ZNF721, ZNF763

Column: ADVS-8-2101458-s013.xlsx-S_Table_8_3_GSE21032-Unnamed_379
Caption: Supporting Table 8.3  Click here for additional data file
Genes (132): ABLIM1, ACER3, ACYP1, ADIRF, ADK, ADORA2A, AK1, ANOS1, AP2M1, APBB1IP, AQP5, ARPC1A, ASXL3, ATAD2, C16orf89, CA2, CAP1, CCN1, CD24, CDHR4, CELSR1, CENPC, CLEC10A, CPM, CXADR, DERA, DIAPH2, DNAJB9, DYNLT2B, EDF1, EHD4, ENG, ENPP2, EOGT, ETV5, FAM110C, FBL, FGFR2, FUBP1, GAA, GFOD2, GINS4, GPNMB, GPR68, GPR87, GPRASP2, H2AJ, HERC5, HTRA1, IPMK, IRS2, ITGA7, ITGB4, KIAA0513, KLK6, KMT2C, KRR1, L3MBTL3, LARS2, LIN28A, LONP1, LSS, LYG1, MACROH2A1, MAL, MAPK8IP3, MATR3, MFSD2A, MGAT4A, MMP13, MR1, MRPS35, MSN, MYCL, MYO1E, NBR1, NCAM1, NKX2-3, NPPB, NTSR1, OR1F1, OR2S2, PAPSS2, PCMT1, PDE4A, PDLIM3, PELI1, PIGC, PKD1L3, PLET1, PLK3, PMAIP1, PPM1F, PPT1, PSCA, PTH1R, PYGO1, RASGRP3, ROCK2, ROGDI, SANBR, SCNN1A, SDCBP2, SFRP1, SLC25A12, SLC2A6, SLC35B4, SLC3A2, SLITRK4, SMAD3, SMCHD1, SOX2, SPECC1L, SPINT1, ST13, SYK, TFF1, TGIF2, THBD, THEMIS2, TM4SF1, TMBIM6, TMEM50A, UBC, UBE2B, UCP2, UGT2B15, USE1, USP9Y, VASH2, VEGFC, ZFAND3

Column: ADVS-8-2101458-s013.xlsx-S_Table_8_3_GSE21032-Unnamed_380
Caption: Supporting Table 8.3  Click here for additional data file
Genes (133): ACP1, ACRV1, ACSL1, ADAMTS6, APAF1, APEX1, APLP2, ASPDH, ATP13A4, BRCA1, CCNC, CD109, CDC42EP4, CDCA4, CER1, CHST15, CIMAP1B, CLDN3, COPS2, DCAF8, DCLRE1C, DDR1, DDX21, DGKG, DNAJC3, DNPH1, DOCK9, DUSP9, E2F8, EDN1, EEF1AKMT3, EPHA3, EZR, FHDC1, FOS, FZD1, FZD2, GAREM1, GH1, HLTF, HOXA9, HPS4, HSP90B1, IER2, IFRD1, IK, IL1A, ISOC2, IVNS1ABP, KCNF1, KDM3A, KIF17, KRT28, LAPTM5, LLGL1, LONP1, LRBA, MAP3K5, MAPDA, MCM3, MCM4, MCM8, MICALL1, MIS18BP1, MNS1, MPP4, MPZL2, MROH2A, MRPL15, MRPL51, MRPS30, MTHFD2, NDRG4, NECAB2, NEK6, NINL, NOD1, NTHL1, OR10P1, OXCT1, PANX2, PAQR5, PGD, PKP3, PLK4, PPP1R13B, PSD4, PTH1R, PXDC1, RHOA, RIT1, RPL27A, RPS28, SCAF11, SCAF8, SCG5, SEPHS2, SERINC3, SH2D1A, SHANK2, SHC2, SKP1, SLC14A1, SLC35B3, SLC43A1, SLC4A8, SNX15, SOCS3, SPAG1, SPRY1, SQLE, STXBP1, SYN3, TAC4, TBXA2R, TENT5C, TFF1, TJP2, TMC7, TMED8, TMEM176B, TMEM33, TMEM79, TOP2A, TOPBP1, TTPA, TXNRD1, UCK1, UPK3A, VIPR1, ZBTB39, ZNF177, ZNF544
